Paper: PMC7788102
Gene lists read by software from the paper's tables and supplementary files (Rummagene). Names were converted to human gene symbols, whatever the organism studied; row order is not kept.

Column: mmc1.xlsx-Sup_Table_1_Group_1_UP_Down-Unnamed_1
Caption: 2020-12-28_Hausburg_follow-up_supplemental_tables_1-10_V2S1 Table. Top 20 Differentially Expressed Genes According to Group 1. Table shows the 20 most upregulated or downregulated genes in group one compared to healthy control group. Genes are categorized in “gene sets,” which are transcripts grouped together by the NanoString, Inc. software, nSolver on data in the literature that supports the involvement of a gene set in a given signaling pathway to facilitate a higher level of interpretation of the dataset as a whole. All associated gene set pathways are listed above each transcript. Selection for further analysis of differentially expressed transcripts was based on the significance of differential expression between HC and group 1 (FDR<0.01). Fold-regulation, standard error, and FDR are shown for each group. Differentially expressed transcripts that were greater than two-fold increased are highlighted orange, whereas greater than two-fold decreased transcripts are highlighted in blue. Insignificant p-values (over p=0.01) in groups 2-6 and X are denoted by grey text. 1Gene is also listed in the table showing the complement system gene set. 2Gene is also listed in the table showing the interferon signaling gene set. S2 Table. Complement System Gene Set. Transcripts listed comprise the NanoString Technologies, Inc. “gene set” for the complement system and are categorized by all other associated gene sets. The table is sorted in descending order according to differential regulation in group 1. Fold-regulation, standard error, and FDR are shown for each group. S3 Table. Interferon Type-I and -II Signaling Gene Sets. Genes listed comprise the NanoString Technologies, Inc. “gene set” for Interferon Type I and II signaling and are categorized by all other associated gene sets. The “type” of interferon signaling according to NanoString Technologies, Inc. is listed. The table is sorted in descending order according to differential regulation in group 1. Fold-regulation, standard error, and FDR are shown sorted by group. S4 Table. MHC II signaling and CIITA regulating genes referenced in Figure 3. All HLA transcripts from the NanoString Technologies, Inc. human immunology V2 array are listed along with genes identified by ingenuity pathway analysis as 1) upstream regulators of CIITA (STAT 1-3, BCL6, IRF1, PML, RELB, and PAX5), 2) upstream regulators of PAX5 (LEF1 and ETS1) and 3) a downstream target of PAX5 (CD19), which were also represented in the dataset. S5 Table. Key to IPA “Complement system” genes. Columns reference the symbol used in Figure 2, the Entrez gene name, the subcellular location according to IPA, the designated molecular family according to IPA, drugs known to target that particular gene/protein, and the numerical Entrez gene ID for human. S6 Table. Differential gene expression analysis comparing group 1 to all other groups. Table shows nSolver analysis of all sample groups compared back to group 1. Groups are denoted as follows: HC, h [...]
Genes (30): CR2 TBL1XR1 IKZF2 LILRA3 CCR1 LILRA6 ID1 FCER1A HLA-DMB LEF1 SLAMF1 CEACAM1 TCF7 IL1RN IL2RA CLEC5A IL18R1 TNFRSF13C CD22 IL23A IL18RAP GP1BB CD19 TNFRSF13B CD274 IFIH1 MS4A1 HLA-DOB CSF1R TLR5

Column: mmc1.xlsx-Sup_Table_2_Complement_table-Unnamed_1
Genes (13): CD19 ITGAM ITGB2 ID1 CD59 SERPING1 CR1 C1QBP C1QB C2 PLAUR ITGAX CR2

Column: mmc1.xlsx-Sup_Table_3_Interferon-Unnamed_2
Genes (30): HLA-DRA HLA-A HLA-DRB1 CIITA BST2 JAK1 IFNAR2 IFNGR1 STAT1 IRF7 IRF8 HLA-DRB3 IFITM1 MX1 IFI35 SOCS1 HLA-DPA1 HLA-DPB1 SOCS3 PRKCD GBP5 STAT2 IRF1 JAK2 PML ICAM1 ID1 GBP1 B2M IRF5

Column: mmc1.xlsx-Sup_Table_4_HLA-Unnamed_1
Genes (27): STAT3 TAP1 HLA-DPA1 TAP2 ETS1 BCL6 HLA-B ID1 STAT1 HLA-DRB1 PML HLA-DOB PAX5 HLA-DPB1 RELB HLA-DMB HLA-DMA CD19 HLA-DRB3 HLA-DRA STAT2 HLA-C HLA-A LEF1 CD74 CIITA IRF1
